Paper: PMC7201024 (part 1 of 2)
Source: Rummagene, which extracts columns of genes from supplementary tables. Genes are given as human symbols even where the study used another organism, and not in the table's order.

Column: Table_2.XLSX-hsa-miR-125a-3p-Gene_Symbol
Caption: searched their targets in miRDB2 (Wong and Wang, 2015). The results were listed in **Supplementary Table S2**  The predicted targets of the 13 identified miRNAs in miRDB  Click here for additional data file
Genes (446): SKI NRF1 ZNF704 EMC1 ABRAXAS1 NPPA GPRC5A COQ2 CPNE4 CHGB RAB3IP XPO5 SCARA5 MTRF1L ARID1A MLLT10 BCL2L13 OXLD1 MAML3 TRIP12 ARGLU1 IGF2 KLF9 NWD2 ADAM23 CCDC178 FAHD1 LGALS3BP BOK CREB1 TRAF3IP3 KIF2A DPYSL2 FBXL22 ZNF292 TEX9 STMN1 ALPK2 ST8SIA2 CDK3 ATP9A FAM168B DACH1 HS2ST1 SMYD4 DHRS7B MTHFR FANCC DIPK2B MOB3B JAM2 SERPINB3 LDLRAD4 RTL9 DGKG MAP1B TTPAL KLHL36 VPS39 SMAD4 NFIA ARL1 ELFN2 SMC1B MXD3 SCNN1G PDGFD RNGTT BCAT2 EVA1C SDK1 PLPP6 NYAP2 ELP5 TOR1AIP2 IGF2BP2 COPS3 CSKMT LAIR1 UBE3B MSRB2 BCAP29 MIEF2 SOX5 TTC17 ANKRD36C PRKAG1 TMED5 RORB CLN3 PALLD DDX54 SLC9A7 KDM4A LBH CALCOCO2 SLC25A33 CCSER2 DENND1A NT5C1B-RDH14 FBXW10B NAA40 IFIT2 EDARADD TRPM3 BLOC1S3 PHF24 NLK TMEM192 STK26 KRTAP1-1 NIT1 POLR2E HIPK2 ANKRD36B STS CLCC1 CBL CERS5 MEF2C ITGAV GML NRG1 TIRAP MTAP HTT SLC22A23 SLITRK4 SCNN1B TMCC3 FRMD1 AEBP2 HEG1 NPTXR SYNGR2 SLC35F1 ARHGEF39 AFM TNKS INO80D FYN INHBC CDCP1 PTCH1 NCOA2 CCT8 NPAS3 SGK1 WDFY2 TEX261 SMAD2 HEYL NSG2 NOP14 MEGF11 PRRX1 CDC42BPA EVC RNF185 PPP1CB ST6GAL2 PCDH10 MYCL RIOK2 BCL2L15 LIMD1 PLEKHG1 FHIP2A HGS CWF19L2 IL1R1 HPSE TCL1A MFRP ACOT13 ANKRD45 RNASE4 SLC1A3 MEX3C PRXL2A GCM2 KDM5B CBR1 MATN3 RNMT DCAF7 SLC43A2 TASOR RAD51B PTK6 STK10 GMCL1 SUMO3 EFR3A NECTIN2 THAP9 DHX57 PKIA ZNF552 IRF2BP2 HOOK3 KLHL4 GLG1 MTFR1 XK DCAF8L1 SEC14L2 ENO1 TRAM2 NPTN SMG1 BLTP3A RAP2A ANKRD61 CTU1 EOMES USP15 PGM3 JMJD8 SPICE1 SPIN4 BBX LRRC8B SERPINF2 ING2 MAGIX FANCI NDFIP1 MAPK9 ZNF879 KHNYN SMOC2 EMCN POP1 GPRIN2 NEU3 MUC15 PPP1R16B FXN CUX2 MEAF6 ADCY3 ZNF747 GLUL ZNF345 FAP ULK2 PAX4 BEND4 TAB3 JAK1 RYBP CHIC1 STK17B KCNH5 SFMBT1 ALOXE3 KIAA0408 GRSF1 TSC22D3 SYTL5 TDRP PPAN-P2RY11 MPEG1 PRRC2B S100A7A FRY FZD8 P2RX7 SLC6A5 SATL1 ACVR2B GPR3 CYB561D1 TRNT1 THUMPD3 PARD3 ADORA3 ATP2B4 SH3TC2 MVB12B MAPK8IP2 BCKDHA MAP3K12 FUT9 NLN SPDYA FRMD6 GPR26 PRKCB DTX4 NDUFC2-KCTD14 CPA3 CDC42SE1 INMT FOXRED2 BAZ2A FCRL5 GIT1 NALF1 DDX31 COBL EXOC7 PPP6R2 IL10 MAB21L2 DENND5A FXR1 LMBR1 DESI2 MPC2 GNG3 PRDM5 NPLOC4 ASAP2 PLS3 ZFP3 TYW3 MTMR4 PAG1 CTCFL MAPK10 HNRNPR SLC8A1 NDUFA6 PPP1R3B ANO7 PAQR3 GLUD1 MTCL3 RHOA ZNF287 ERRFI1 CNTNAP2 SETX HTR4 GRIP2 TSPYL5 C3orf80 KSR2 CYP20A1 SPRR2E TMEM97 IGSF1 PCDH7 FDCSP MTMR14 CHD7 MAP3K9 GMNC SMARCA2 IL21R SF1 NARS1 SV2C UBE2QL1 SLC30A9 CAP2 OVOL1 DYNC2LI1 MARK2 TIGAR FUT6 MTERF4 TMBIM4 NETO1 PXN TPT1 SLC31A1 GPM6A KRTAP5-10 PAPOLG JADE3 PEAK1 FBXO31 PARP9 EIF5 IL33R ADK GON4L ZNF557 TMEM201 PLA2G12B CNOT4 SREK1IP1 ZNF275 NR2C2AP C19orf84 MCFD2 AGFG2 GPX1 VPS26C SEC22A PCDH8 COL6A1 NHLRC3 RGS7BP TSC22D1 TRIO TAOK1 ZNF423 BRCA1 GIGYF2 COL23A1 SF3A1 SZT2 PSAPL1 USP37 BNC2 EHHADH ADGRA1 ARHGAP12 COG6 ZNF333 ACP3 PTPN2 TMC8 SH3BGRL2 CYP24A1 FBXL17 RGS4 OAS1 GLB1 STAP1 NUFIP2 LARP4 JCHAIN KANSL2 AGPAT3 TMEM178B AMACR CD109 TBX19 WDR46 CYCS PLIN2 DEF8 XIRP2 ZNF257 SLC4A5 SAR1B DTWD1 GATAD2B SEMA6D MYOCD TRIM40

Column: Table_2.XLSX-hsa-miR-6893-5p-Gene_Symbol
Genes (1050): SLC2A4 AFF4 CRHR1 BEAN1 SLC35E4 TBC1D9B NMT1 LPIN3 SPN AP1M2 CELF4 GARRE1 NDUFA10 TRIM44 GABBR2 GNAT1 GYS1 KCNB1 MPV17 EGR2 SUPT4H1 ZNF100 ERC1 AGRN NSL1 NOL4L EIF1AD MTFMT ELL CAP1 PCCB FXYD6-FXYD2 KNCN TRIB3 SAMD12 AGPAT3 ALX4 ERCC6L2 MLEC PHF8 GNAO1 LSM12 MCUR1 PEA15 CDC42SE1 MOB3B CFAP57 MKI67 ZNF320 KCNA1 NALF2 GSTM2 APOC3 TMED4 PPP4R3A RASGRP2 JADE2 LHPP BAK1 TENT4B USP13 IQSEC2 WNT9B HGF SHISA9 MORC4 ZMAT3 TAF1 TPRN TRABD2B PDE4B YWHAZ CBX2 DLST TEX261 HTT AAK1 FBXL14 PCGF3 SLC25A37 CYP8B1 CDIPT PBX1 RBFOX2 KCTD12 FAM47E-STBD1 DUSP4 ARPP19 SSTR3 PSD2 DCP2 NUCKS1 FAM53C SLC35D4 VAMP1 RUBCN LIX1L PAX1 FA2H ALDH6A1 FHIP2A PARD3B POLDIP3 ATG13 BLCAP WWC3 PITPNM3 USP46 THEM5 CPNE5 GET1 NDUFS2 RPH3AL ZNF605 EPM2AIP1 BACH2 GUCD1 APPL1 CYP20A1 CASP9 C9orf152 UBE2QL1 ARID2 PDE7B HTR4 IFFO2 LHFPL4 SFRP1 DNAJC18 TNR NECTIN2 CCDC136 C20orf203 OCRL PARD6B SV2C TRIM29 LRRC38 PAK6 POMT2 CPA4 IRGQ KRTDAP SIRPG KIF3C PFKFB3 LMAN2L CDK19 TIMP3 FAM168A PICK1 GNG4 PKNOX2 ANK1 PGAM1 ZNF672 MAPK1IP1L XBP1 AGAP1 LYPLA2 OTOF ESYT1 RIMS4 DMBX1 INHBC LINGO1 PTK2B LENG8 PRKCA FAM162B LZTR1 FOXJ2 MCC NLGN2 AOC3 SOX11 ZNF609 DHRS11 RNF41 GIMAP1 PDE7A SLC4A7 HMGN3 PYCR3 ZNF106 ACOT11 VDR ANGPT4 TRIM16 RAPGEF5 RAB6B CAVIN2 SLC24A3 ZNRF3 ZNF805 RWDD2B SPAG11A ABLIM2 SAMD4B ACOD1 JAKMIP2 JARID2 ITPKC ZNF454 PFKFB1 DNAJC21 ZBTB34 CNBP LANCL1 CBFA2T2 CHRNB4 NUDCD3 IDS TCEA2 PLA2G3 ADAMTSL4 GALNT13 RAPSN CHST1 RASD2 APAF1 GPR26 KRT13 ELMOD1 SCAMP2 RANGAP1 PDS5A ARSA LZTS1 TRAM2 CCND3 ACTL6A CYP11B2 KDM8 MLLT6 ILRUN CYP4A11 SLC7A8 DNASE1L1 ZNF835 ZMIZ2 ZMYM3 ATF2 ITPR2 MOSPD3 GYPE ITIH5 TRIM23 SPATC1 GYPA ARMS2 NOS1AP GIGYF1 ZSWIM6 IFIT1B CDK16 TAF9B MED22 ANGEL1 GPATCH8 PPM1M TRAF3 ZNF587 CFL2 MFSD11 SMPD3 GRIP2 CPNE8 ASXL1 RIC3 ANKRD63 ZBTB46 KCNN3 MAPKBP1 WIPF3 RPH3A TPM1 GLP2R AP1G1 ALPK3 MEGF9 SMARCD1 MRI1 RALGAPA2 PPTC7 STKLD1 VCF2 TRIM9 SH3PXD2B SRPRA CNTN2 DCAF10 PNKD WSB2 ARHGAP26 STK38L C2CD2L XPNPEP3 GALNT10 CNTNAP1 PRM1 GLG1 ELFN2 ME2 VPS18 SLC71A2 XYLT1 STIM1 STK16 RAB22A CADM2 C18orf21 SLC9A8 TRAF3IP3 MIEF2 ZZZ3 SLC30A4 TENT4A LDLRAD2 DENND2B RPL15 VSIR SCAMP5 ZSCAN29 PEG3 PGPEP1 CA5B KIF21B PDZRN3 FGD1 UCP3 OPA3 EGR3 STARD3 SKAP1 CRAMP1 TFCP2L1 ABCF2 GFRA4 PPP1R13L ICA1 CRTC3 OSBPL7 ADGRL2 PABIR2 SLIT3 PHF24 DNAJC3 TPM3 MARCHF8 ACSF3 PTPN12 STEAP2 FAM78B COPS7A ANKS1B FAM227A GOLGA6L6 GRAMD2A HS2ST1 ATXN1 ARB2A MDM4 BAIAP2 FRMPD1 ZC4H2 VANGL1 SCN2B NEXMIF TRAPPC1 GSTM1 DLG2 PMEPA1 F11R DOC2A DCAF8 PPFIA1 TLK2 PCDH19 MYPOP GNA12 GNL3L PCBD2 EEF2K NHSL3 KRT71 ARMH3 TLL1 ADCY1 GPATCH2L GRPEL2 PCBP4 KLHDC8A TSPAN9 UNC5A PTPRG CR1 ARF5 CDC42BPG OPTC TMED3 STEAP3 UCK2 WASF2 ABCC5 BCL9L ARHGAP10 BSPRY SLC37A4 PIGR CHST6 MAP2 WBP1L GPR153 TMEM109 WSCD2 TPP1 C1QTNF6 SYN1 KIF1A POLR1G MYOZ3 FUS RANBP10 GTF2H5 THBS1 ZSCAN22 FLCN MBD6 KRT81 BMS1 RNF26 STK26 CNOT2 RAB9B KCNJ11 ORC4 ST8SIA2 SUSD4 LMNTD1 CRELD1 SLC68A1 COTL1 DCUN1D3 CAV1 PRX ZFHX2 TRIP11 IL31RA HDAC11 NREP PPP3CA APOBEC3F QTRT2 GEMIN5 CDR2L KIF18B RPS6KL1 SCAI CAMKV GUF1 MAFG IRAK3 CKMT2 CLMN USP35 SENP1 RPS6KB1 MECP2 ALPI NRGN DAB2 RPL28 RBPJ EP300 CCDC97 MXD4 ZNF736 LGSN SH3PXD2A ADGRG1 RGS5 TLCD2 GSK3B COL5A3 ADPRHL1 CCDC180 RECK TXNL4B MORN4 TRIM68 CACNA2D2 ZNF488 EIF2AK1 PRKN TRIM33 MTHFD2L THY1 SEC22C CACNA1B SETD9 CD5L PRR29 JMJD4 HP1BP3 EDIL3 ELOVL1 HSPA14 TBC1D24 PRAG1 KRTAP4-2 NANOG PIK3AP1 EPB41L4B SLC35D1 NUP43 STK40 MBOAT2 CD82 SUFU CLASP1 MACC1 PCYT2 HRH1 LRP4 TFE3 ZNF490 SYT2 PTPRU CAMK4 COMMD1 PAX2 TBL1Y RHOF OTUB1 PTK2 DESI1 NCOA4 ETS1 ELF4 UBR7 MAPK10 TMEM239 LETM2 CEP63 WDR83OS MYO15A VAMP2 AMFR COPS7B TRIM66 RPUSD1 GOLGA6L1 RETREG2 CTF1 TMCC1 SF3B3 ATP8B4 GPI NR3C2 FUT9 DLG4 LRGUK PROM2 TBC1D16 RNF220 ZNF493 CYP11B1 ZNF592 CDH6 CNOT6 PRRT1 MAP3K9 SLC17A5 ARHGEF28 TNFAIP2 ZNF784 MLXIP VGLL4 DPYSL5 MAP3K3 CRTC1 DNM1 RBMS2 AKT2 FOXK1 NCOA7 ACAP2 CACNG2 STX2 BMPER OSBP KRT77 TTBK1 RYBP CCL22 CBX5 JAG1 SLC25A4 ARRB1 RSKR MEAF6 IL17RA PAX5 FHIP2B ATP11C RANBP9 SRGAP3 ANKRD49 RNF169 ENTREP2 NOS1 EVC MAF1 NSD1 ZNF24 TRIO ARID1B ARAP2 FHIT TRAF1 ZKSCAN3 EFNA1 AP5B1 RBM38 TNRC6B GRIK3 GOLM2 KIAA0513 IGDCC4 CORO1C GAS7 NT5DC3 UMPS TRAF6 LRG1 VSTM4 CYBRD1 SLC12A5 HDGFL2 ESRRG DAGLA PRND IMPDH1 KSR2 HEATR1 RAB35 SPATS2 CAMSAP2 INPP5B STARD3NL AFMID SARNP BBLN ZBTB20 STMND1 TMEM63C SPDEF UPB1 AGO1 MAP3K13 PRAMEF14 SPTB TEAD3 MCM8 EI24 RNF122 RAPGEF6 TANGO6 CMTM4 VCL CACNG7 ZBTB47 KBTBD11 PXMP4 MAMSTR ZNF710 IQCJ-SCHIP1 SPIN1 LIFR SLC9A5 STARD5 KCNE1 HOOK3 GLIS3 RAP1GAP2 TAOK1 RAB3C TMEM167A SIRPB2 ADD2 ZNF12 BBIP1 PCYOX1L ZNF608 PPIL2 FBXL20 DDC PCLAF POU2F2 TADA2B ZER1 SCHIP1 ETV6 MED20 VPS37A KMT2D PLCXD1 CYB5R5 MYO9A CYP2B6 NUP98 TENM4 TRIM35 SENP5 CAMK1G NFASC PITPNM2 MXRA7 CD47 ATE1 P2RY2 DIP2B SLC30A7 DNAJC5 ILDR2 NUDT5 NMNAT2 RNF44 RAB11FIP5 TACSTD2 SLC25A45 MPRIP OSMR CHP1 ARF3 SLC22A23 DCLK1 TTC9 EIF4E2 ZC3H14 CYRIB SYS1 LRIG3 PRSS33 GPER1 KLF3 TRNP1 JUN TERF1 OPHN1 CTNND2 SAP30L CDKL5 TGFBR2 CEBPZOS PGAM4 FAM204A TNNT2 NCEH1 INSYN1 ETF1 CCDC59 KCND2 MAP1LC3A COG5 SLC24A2 FSTL4 KIAA0930 SH2B3 AP4S1 SLC12A6 CORO2A PPFIA2 PCNT STRN TUBB4A MYO1D ANKRD52 SIGLEC8 ZNF850 SEMA3F NLRP9 C10orf67 PSME3IP1 TNIK FIBCD1 SEL1L SLC35F6 CBL PRODH TMEM170A RAP1GAP SPAG11B ZBTB21 RAPGEF2 RAPGEF1 DUOX2 ZDHHC19 CSRNP2 STUM UBE2W TAB1 DTX2 CERS6 KLF13 JPH3 PACS2 ASPHD2 EXPH5 SOX6 PHF19 CFAP418 SLC25A23 RNF39 RBM18 ASH1L TUB USP24 ERMP1 SELENOM CD101 CDKL1 C2orf68 GJD3 DEPTOR ZBTB42 LDHAL6A JPH4 XIAP PLXNA2 CYP1A2 MAPK8IP1 GIT2 RHOA ATP1B2 ZNF223 CASTOR2 GPR107 ARSB HS3ST3B1 SNX1 TNFRSF19 TMEM201 METRN TPPP3 GOSR1 SNPH PURB ZNF346 DHH CSF1 ABCD3 SPOCK2 PEX6 TSPAN18 IQSEC3 PPP3R1 SMOX SLC43A2 LMAN1 FBXL18 LMX1B ACTMAP ERF MOB3C WDR55 CTDSP1 CD300LG ICAM1 STN1 NCOA5 H6PD PDE2A CEACAM7 SV2A WDTC1 PRRT2 HAPLN1 TRHDE VASH1 YPEL1 SUPT6H ULK1 FOXP3 PCBP3 FXYD2 SH3BP2 ZBTB7A GRK3 DLG1 SHC2 USP9X RAB11FIP4 SCN4A ATXN7 EVI5 ELP6 BCL7B CCDC80 VPS53 CHPF CIB2 TNS1 BCL2L14 IKZF3 CELF3 TGOLN2 XPO7 TOM1L2 SLCO2A1 NAAA RHD ABL2 HDGFL3 PDE3A POU4F1 RAD21 ERCC8 RBL1 GGA2 GABRA1 TMEM120B CDC42EP3 TRIM74 TNNC1 HLF TRAIP GYPB TLL2 DDA1 PRMT5 YWHAQ EPM2A SSH2 CNOT4 SSR1 STARD8 CS MYOF CASP2 CSTF3 ARHGAP1 NDUFB4 MTCL2 PTPRN HTR2C NIPSNAP1 TRPS1 FAM120C TRIM61 KCNK3 NTPCR PIP4K2C APC2 DNAJC30 PGBDF TPBGL ORAI2 SLC5A5 PPM1K RAD54L2 NFAT5 SLC35F5 SV2B CTNNA3 UBQLN4 SIRPB1 PIM2 NR6A1 ERCC4 CARNS1 NOD2 GPRIN3 MTSS2 ICMT NHSL1 ZC3H4 ZNF585B FBXO4 CAPZA1 ITGA10 SHISAL1 TRPM6 ASB6 KCNMA1 ALS2CL TFEB THEM6 CEP170B NKD1 PFKFB2 ERI1 CNOT6L PHKA1 EXOSC6 KDM2A MAVS VIPAS39 MATN2 SLAMF6 NRG1 SUPT3H CCN5 DPF1 PDGFB NADK CREB1 PRDM15 ISLR2 SRC LYPD1 KIN STMN2 ADAM23 LZTS3 RAB15 ZDHHC9 ZC3H6 PDXK TIRAP NUP153 FPGS NR4A3 DVL3 XAF1 TBCD PTP4A2 TANC2 IDH3B PTPN4 MAP2K6 IMPG2 PLEKHH1 IQGAP3 MRPS23 APLN UBIAD1 TIMM50 ZDHHC3 RIMKLA SPTY2D1 OAS2 STON2 NF2 ASAH2B CCDC60 DLG5 NEO1 NECTIN1

Column: Table_2.XLSX-hsa-miR-125b-1-3p-Gene_Symbol
Genes (24): GFRA1 H2AJ CNN2 GNG4 WNT8B MDGA2 TSHZ3 MARK1 BCL2L10 BLOC1S3 BCL11B B4GALT5 MTF1 SLC7A3 S1PR1 SSH1 ZBTB8A EIF4E3 YPEL3 PPTC7 MCMDC2 USP9X PACS2 NDRG2

Column: Table_2.XLSX-hsa-miR-6075-Gene_Symbol
Genes (21): CDK5R2 GRAMD1A KLHDC3 HFM1 CREB3L1 LIN28B FOXP1 COQ4 KIF2C OVOL1 TNRC6B OTOF LRWD1 THUMPD3 FGD3 HAL ISLR2 CCND2 IQSEC2 ZNF488 SHFL

Column: Table_2.XLSX-hsa-miR-6836-3p-Gene_Symbol
Genes (344): SMTNL1 FZD3 AVPR1A ADCYAP1R1 ABI2 CCDC134 TMEM62 DAG1 FLT3LG SETBP1 KCNT1 DNAH11 TPT1 PCYOX1L CBX5 MMACHC SLITRK4 ZBTB21 RASSF3 RIBC1 MSI2 NFIB DAPP1 VPS26B UBAC2 C9orf152 SLC52A3 PHYHIP MIER3 TIMP3 ATP1B1 EPHA8 SPOPL UBQLN3 TNRC6B FAIM2 ZNF341 KBTBD8 NANOS1 MYLK4 NTRK2 UBL7 ADRA2B MED4 SIX4 TMEM273 ARMCX5 INO80D NEURL1B ZNF492 SRSF3 FKTN SLC8A1 TXNRD1 NAV3 SYN3 PPP1R8 CACNG8 MYRIP ZNF577 TICAM2 CCND2 EFHD2 OSBP ATF7IP2 FRS2 CUX1 SNTG1 PANX3 MCPH1 FBXO32 TBC1D16 RDH10 BEST3 RMND5A ZNF396 BNIP3L ZZZ3 PLEKHM3 BRMS1 CHST10 TK2 CAMK2G CD1C PRKX PASD1 RIMS4 PRNP XYLB AHR VSTM4 PTGFR CDH8 TOMM7 ORAI2 VPS13D FAM110A NUP160 ADCY1 FBXL17 USP46 TMEM245 HDAC11 NEUROD2 GUCA1B DMBX1 CAMLG FOXN3 NFIA DDX5 ZFP3 TRMT2B DCP2 NDUFA2 RCN3 FNBP1 ZNF704 ATRNL1 TMEM167A BLZF1 RNF213 NEURL1 AFF2 PPARGC1B DCUN1D1 ATL3 ANKS1B SLF2 UBQLN1 MUC7 SYNDIG1L SPIB ESYT3 ARSD CBX7 DUSP19 NPC1 ZFP36 WDR20 NUP98 FHIP1B BCAT1 EIF4A1 ANLN REXO2 DHX33 RAB11FIP5 SNX30 BCO2 ESRRG GVQW3 P2RX6 NPR3 IQSEC3 SHISA9 VAMP4 TMEM263 KMT2D ITGB8 ARNT2 ATCAY CNST C2CD5 GLYATL3 FAM78A TSPAN18 MITF ADARB2 PPP4R3B PHF14 KSR2 PRCD RBL2 NTNG1 MTCL2 ADGRL1 BRWD1 RFX3 PCNP ANXA11 SMIM12 LIPH IRGQ ASCC3 DRP2 GIN1 LASP1 USP31 ZMYND19 LCP1 CHST2 USP49 CACNA1I MBNL2 TPD52L1 FERRY3 FAM219A HCN4 LIPG RYBP SNPH SCN2A TMEM229B TOR1B TMED7-TICAM2 SELENOS CHODL MORF4L2 CPEB4 CCDC174 L2HGDH G3BP2 SLC24A2 ZNF831 ADCY5 SRC LRRC55 HELZ ZNF784 SYT2 PRICKLE2 BAK1 BCORL1 PIK3C2A PDLIM5 TLCD2 GRIA3 DMAC1 MMRN2 ARIH1 SERF2 ITPRID1 CNP ANKRD33B CPOX HRH2 COL27A1 LRTOMT TMCO1 ZNF524 BLCAP IL18BP C16orf82 SEMA5A TDRKH ZNF316 TUBGCP5 SNX1 RERE NR4A3 SLC45A4 RGS16 KLHDC7A ZNF419 NFASC SLC30A6 AURKA PPARGC1A AAK1 PDGFRB GNAO1 PDE4A MARK2 SMC6 SLC26A9 CLTC SRGAP3 METTL8 DNAAF4 BTF3L4 SCPEP1 SERINC1 KLHL13 ABL1 LAMP1 GPR85 DPYSL5 RPL13 EMC1 CLVS2 ITK STEEP1 FAM107A VEGFA USP35 TP53I11 MYCT1 RIIAD1 HIF1AN PPM1F MOK LRCH1 CXCL12 SLC7A7 AMER3 CD96 CCL4L2 ZNF544 KAT6A MMP24 PROK1 ZDHHC20 SOWAHB CLDN1 ADORA2B IREB2 FRMPD4 CYBRD1 ZFHX3 HINFP PROX1 NECAB3 RAP2B DSC3 TRAPPC3 TMEM178B DDX6 DNAJC3 SOBP SKP1 ATAD2B UBIAD1 BAZ2B ATP6V0B MRPL19 ARIH2 POFUT4 PPP4R4 PHAF1 PCDHA2 OAZ2 ADAM10 SLCO2B1 HGSNAT NOTCH1 DTL ANKRD16 CSTF2T ZNF714 FOXP1 PPFIA2 PFDN4 PLCB3 SRSF1

Column: Table_2.XLSX-hsa-miR-1469-Gene_Symbol
Genes (5): TBX1 RFLNB VPREB1 FEZF2 FAM229A

Column: Table_2.XLSX-hsa-miR-6729-5p-Gene_Symbol
Genes (73): DHRS7B EGLN1 WNT1 FAM178B PACS1 R3HDM4 PPARGC1A RAB40C PLAGL2 SH3GL1 MAP2K4 ASCL1 MRPS27 FTCD RALGPS1 AFDN PCYOX1L TMEM184B RRM2B PDAP1 SKAP2 PGPEP1 ABHD11 PPP2R5B THEM4 PPFIA3 MORN4 GPRC5B AMIGO3 ZC3H12A RPL13 RSPO4 SLC9A3 ADM APOL4 GLIS1 PIAS4 TMEM266 MEX3C HPD RFT1 PGS1 MRPL42 GALNS KCNH4 GLRA2 SRM THG1L BCLAF3 ZDHHC5 PDSS1 NRGN ZNF385A CLPTM1 ARRDC4 TRAK1 ATF7 DCLK1 CCDC12 LTB4R CHST13 KDM6B MTR GART ATP2A3 ATP13A1 MCM5 INSYN2A TMEM143 ULBP2 TNFRSF10B CSPG5 XKR5

Column: Table_2.XLSX-hsa-miR-575-Gene_Symbol
Genes (318): SMAD5 FBXW11 GRK3 ZNF516 NXPE3 ARID1B LHFPL5 A4GNT PTBP2 MAST4 BID STK35 ACTL6A KRTAP4-6 SEC22A FMO1 TFPI SELL HNRNPA0 SLC44A5 P2RY14 COMT PURA SH2D1B SH3PXD2A TLR2 DNAJB14 FBXO15 CD40 ST8SIA1 DOCK5 SLC7A7 TEF ZNF154 ARHGAP21 BCL2 HIPK2 PRDX3 ZFP64 ZBTB33 BRCA1 LAMP2 KCNS1 TAFA1 MBD4 STOX1 MEF2C BTBD3 TYW5 NRG1 SNRNP40 JPH3 CHD9 GOLM2 UFD1 KIR2DL4 ELAVL4 SEH1L CREB5 AK3 GUCY2C PLEKHG1 CNST KCNJ5 PGPEP1 REG4 NIPAL3 CEP85L LPXN SMIM12 PKD1L2 EPOR DCUN1D4 COL9A3 NCAPG ZNF253 RAB11FIP4 WDFY3 THRB NDEL1 MAPK13 PMS2 HSD17B13 NSG2 HECTD2 CHRD WNK1 PTEN PRDM1 EML4 PITX3 DENND5A RD3 F13A1 TPT1 GRIA2 OR51E2 CDC7 APOBEC4 GDI2 COL24A1 RGS3 ZNF48 GNPDA2 SHH BDNF EDIL3 PLPPR4 ZYG11B ENTREP3 IRGQ KIAA1143 HMGB1 SDC4 WNK3 ELAPOR2 YPEL5 HBS1L ZNF398 YIF1B FUS OGFOD3 ZNF425 EPCAM DAZAP1 RNF166 CSMD3 GCLC TSSK1B BBS7 RDH12 FLRT3 KIR3DL3 ZNF827 SLC35H1 ANKRD61 CAPS2 ELOVL6 CD59 ATL3 POLR3B NUDT3 RBM14 TFDP2 NAV1 CXXC5 FANCC BZW1 ZCCHC4 MDM4 CLDN12 TMEM263 RBBP5 BSPH1 USP12 TMED4 RIPK4 SS18L1 MAN2A1 SGCD UBAP2 GEMIN8 KLHL29 EPHA10 ARHGEF38 OSMR LMBRD1 NCAPH EML6 LSM12 DNAAF19 SOBP MID1 TUFT1 CSNK1G3 MCFD2 RB1CC1 CACFD1 PCDH19 DSE DPP8 MSMO1 FNDC5 ANK3 PAX1 MAPKAPK3 STON2 ANKRD23 RS1 ANTXR2 USP9X CNTN1 EPHB1 SLC35F1 THAP6 SKP1 PGM2L1 PUM2 EXOC6B PYM1 PRPF40A DNMT3B PEX5L AQP4 DUSP18 VPS39 OFD1 RIGI ST7L CCDC138 HERC4 ABCD3 PPP4R2 MTSS1 MASP2 LSM8 NFKBIZ ADIPOR2 MIMS2 ABCB5 USP49 CHSY3 CLMN SNX3 AKAP13 WEE1 FAT3 JADE2 C10orf71 RAB3GAP2 SLC25A12 ZKSCAN8 CADM2 LRRN3 ZNF142 UBE2G1 C5AR2 CDC42EP3 DNAJC3 ATXN7L1 BLID SETD7 FAM222B STK4 CNEP1R1 SHC3 CREG2 FLNB EDN1 DDHD1 TRIM7 ZNF785 TSG101 THBS1 DIPK2A TMEM237 MYH10 NFAT5 PLAG1 LRTOMT RPS10-NUDT3 CSTA SRSF2 IARS2 SBNO1 FAM227A ZNF548 HCFC2 SATB1 MRTFA SYNJ1 DFFA MRPS16 KRTAP5-5 MEAF6 HIP1 WDR33 DRP2 ITGA2 STIL PHF8 TOX GRHL3 CDC45 NKX6-3 TOR1AIP2 PCLO TFAP2B TMSB4Y TSLIG3A ZNF609 BACE1 CCDC142 WSB2 PPP1R3C ACOX1 BOD1L1 EPC2 DYNC1LI2 NFE2L2 ADAMTS5 ZC3H13 SORL1 CEP128 DNM1L PSMD11 RPP14 NRP1 EXT1 C1orf87 DENND6A RSBN1 CAPN7 PDE1C GPATCH2L AGAP1 SNRPD3 EPB41L5

Column: Table_2.XLSX-hsa-miR-204-3p-Gene_Symbol
Genes (816): LRRC37A3 UTP11 ZNF514 FN1 JAKMIP2 XPO4 FASTKD2 LANCL1 SLC30A4 IRAK1BP1 SLAMF7 ODF2L SIRPA WASF2 ME1 ZCCHC14 METTL25B MAVS CCDC149 NAA50 PRIMA1 CRTAP TSEN34 USP31 RGS16 C21orf91 AP3S2 MYCL RGS5 PRX ATP8B1 ZNF627 ARL17A PPM1L KLF14 ZNF326 VDR NDST1 TBX2 KCNQ3 SOCS7 SH2D7 SPNS2 MTMR1 TMC5 KLF7 NFATC3 SYNE3 SUDS3 GATA2 TIMM50 FNBP1L UBTF METTL9 ADH1B ADIPOQ CLDN16 SLC9A2 MBD2 AGO3 CLCN6 AOPEP EXTL3 STEAP4 FBXW11 SLC22A23 TOMM20 SDHAF2 TMEM116 IL36RN HGH1 CATSPERE RXRB TGFBR1 HDAC5 GABBR2 FKBP11 GFPT1 INKA2 MPZL1 CACNA1E ANGPTL2 INO80D NPAS3 SH3PXD2B PRLR RALGAPA2 ATXN7L1 SLC5A3 BTRC PIP4K2A TMEM121B NCBP3 STK35 CPSF2 LRATD2 VAPB ZNF486 AGPAT5 ZMYM3 PEX11A CMTM8 BPTF FZD5 RNF122 C16orf54 FAM240A ZNF264 STK36 NCS1 E2F2 GANC FKBP5 PCGF3 CKM SPRED3 GCN1 SLC16A7 TAF7 TMEM8B GATC PIK3CG SUSD5 GDAP1L1 ASIC1 ARHGAP6 ZNF510 ZNHIT3 KCTD14 GRAMD1B MCMBP UNC45B ALLC RAB36 ANK1 KCNE3 NIPSNAP3B ZNF630 RORA CCDC121 SLC28A1 HMG20A DRD1 PHLPP2 LIN52 SNUPN OPA1 KLK13 TMTC1 MT1F F13A1 ITGA10 GK5 TRIM8 GDNF C5AR1 PDK3 CCDC93 DNMBP LYN CYP2E1 HAUS5 TMTC2 ACVR2B PRICKLE2 GALNT12 ESRP1 LUC7L RIMKLA SCN2B GLT6D1 AVL9 ARFIP2 PATE2 MAD2L1BP NAA35 AP5B1 IFIT5 ICA1L MUC19 WNK1 TBC1D16 CEACAM5 TENT4B METTL1 VCL CFLAR CNGB1 POC1B NUMBL CAPZA1 TAC4 PRTFDC1 ITGB8 ATXN1 N4BP1 DAPP1 GRIK3 LGALS9C NIPAL3 FMNL2 NIN DDX54 TPGS2 ZMYND12 KRT73 NXPH3 RPS10-NUDT3 ITPRIP SEC14L5 KCND1 ARPIN-AP3S2 ADGRF5 MLEC ZNF576 MFNG RDH10 HDAC9 CFAP263 PRKCE ROCK2 POFUT1 ZNF813 KLHL18 HDDC3 GJB4 HIC2 PNISR SBK1 KLHDC7A PRELP XKR4 METTL21A CPLX2 UNG NUDT3 RARG CDH7 PLA2G4F LRG1 MTFR1L MOB3A CCNT1 TACC2 CLASP2 TFDP2 ZFP90 LHFPL5 LDHA APLP1 PRR14L P4HA3 RUNDC1 ATP1B2 HCK PIK3CB RANBP3L TMEM132B CDC42BPB RAP2A WDFY2 BRWD3 SPIN4 EDNRA GAL3ST3 MTCL2 GRM5 NHS PLEKHS1 SLC16A2 CHD3 KLHL28 PTPN14 GNG11 WNT7B ITIH5 MSRB3 RAVER2 CSMD1 MCPH1 ZNF280B CIMAP3 APBA1 RAB11A USP42 ZNF706 BBX TMEM65 RCOR1 ALG2 HLA-DQA1 SPATS2 PACS2 GGT5 DBT HEYL XIRP2 ECH1 STK40 FUT9 ZNF605 RGS7BP GGT7 FRS2 IL18BP TMEM74 SALL2 DNAJB4 ZBTB20 MANEAL ARCN1 GLCE YPEL5 ZDHHC8 SORD NHP2 PSG1 JCAD EGLN3 FAM168A GLCCI1 PTGR3 FRMD5 IVD TENM4 KCNMA1 CDCP1 NEMF ORMDL2 MOB3C AMER1 ACAP2 MYL9 DPP8 SLC19A2 ZFX DNAJB2 DYNC2I1 IFNLR1 ZFP41 ZFHX2 VSX2 MCAM ST3GAL1 SLC7A14 TIGAR RSU1 PDE4D PCSK1 SERPINH1 CPEB1 GPR3 AK4 MORN4 USB1 NR3C1 DESI1 AMOTL1 STX2 JAK1 NPR3 ADRA2B CYB561D1 BRI3BP SLC6A17 ZNF862 GAS7 PIN4 NECTIN1 C2orf68 SLC43A2 PRKAB2 RASAL2 C2 MS4A6A COLGALT2 DZIP3 HDGFL3 TESK2 HOXD3 KCNB1 FBXO36 AMOT ABI2 SPPL2B IGSF5 TMEM178B HIPK2 SLC17A7 WNK3 TRIM14 SLC9A8 B3GNT9 CFAP70 TSHZ2 MMP24 ARHGEF6 NSL1 MAP3K19 ANP32E ZNF544 GPAT3 ZNF285 CFAP77 ATP1B4 OTOF DIRAS3 SYT7 ACVR1B AFF3 GABRA5 HCCS ZNF106 PPP1R10 MTOR PCDHB7 FOXN4 MARVELD1 PDE3B ALG9 PCDH15 G6PC3 CD3G ALKAL1 TXNL4B TWIST1 PAX7 ZNF577 PLEKHG4B FSD2 ZG16 SIRAL1 FAM222B CERS6 PTK2 UGGT1 CASP2 ANKFY1 ZFAND1 FAM161B CCAR1 DKK3 XYLT1 GALNS CTCF ASB4 ZNF366 RHOBTB3 PRG2 C19orf44 HTR7 DOCK5 ACSM1 ZNF549 CSNK1G1 CPSF7 PKIA EOLA1 HSPA12A FAM220A SERINC5 FSHR BEND3 CAMK4 WDR41 CERKL UBXN2A CACNA1C GNG12 NTNG1 SLC60A2 SMYD1 MEGF6 HLA-DMB STX1B NAP1L5 DCUN1D1 GPS1 FBXO22 PPP4R1 VANGL2 PSTPIP2 APOBEC3B MTF1 BMPR1B VRK2 KDM3B HLCS MAT1A SFTPA1 RAB5B SANBR NFASC KCMF1 SMIM7 LRRC10B CDC14B CHRM1 JADE2 ARFGEF3 ITGA5 KLF15 CENPU FAXC ARHGEF39 SLITRK2 TOM1L2 TMED7 ERVFRD-1 LRRC40 KLK5 COQ10A SEC14L4 UBE2O PACS1 PDE11A SIAH3 TMEM164 CBL ACER2 KLF13 CZIB ZXDC CLIP3 EFNB3 CAPN10 MTRR THAP11 NEUROG2 ZMAT3 MBNL3 COPG2 NKAPD1 RALGPS2 STOX2 ZNF547 RBFOX2 RFT1 B9D1 FZD3 ACSS1 SDR39U1 DNM1L CHRND HDHD2 BAHD1 PTPRT ABCA9 ZNF670 WDR31 SH2D1B VPS13C ZNF561 NBAS ARHGEF33 C18orf54 TWF1 DICER1 LRRN4 RNASE7 TFAP2B HSD17B8 SPRY3 GPATCH8 SGCZ CCDC91 RFC1 FOXN1 DRC10 MOB3B ATP6V1G2 SKA1 STXBP5L DCC PKHD1 MTX3 SH3TC2 SLC30A7 RBM15B HOXD13 RPP14 ERICH1 ZNF81 APOLD1 SPOCK1 TTC39C VCF2 ZBTB35 SSX5 TSC22D1 PLEKHA5 KCNE1 PTGES3 RBM8A CCT4 HOXA9 ITGAX CUL3 RHOBTB1 SLC38A1 PCBD1 KCTD13 DDX31 UBASH3B RCAN1 LRRC28 METAP1 PALM GTPBP2 LPCAT2 DCAF8 FAM120C ZNF618 BNC1 CEP85 KCNH1 PHTF2 ZNF134 GRK6 COL6A3 FOXA1 MPPED2 WDR72 INPP5K AGAP1 SLAMF8 PRRC1 MTR FAM124A AMN1 MAP3K20 SMYD4 ABHD2 FRMD8 KDM5C ARL4C ANK3 CNNM4 NUP50 BACE1 TBL1XR1 TSPAN6 GALNT13 DLG3 ENTPD3 PMAIP1 NXPE3 PDE8A RAPH1 SEC22C MKLN1 FABP7 SYN2 VPS26C GEM CKAP5 SAXO6 CDH3 H6PD KSR2 CXCL12 TPRG1L NDC1 PSAPL1 LEP VANGL1 ABTB3 PIK3C2B ZNHIT6 TP73 KIF1B ICOSLG HAS2 ZNF699 EIF4EBP2 TNFAIP3 RPS6KA1 ZDHHC9 USP24 PLEKHG3 TIMP3 UQCC2 SLC26A2 ANKRD61 HEPACAM DCTN4 KLF1 RUNX3 ARIH1 EGR3 RNPEPL1 CACNG6 TMEM170A C14orf119 KIF13B MLLT1 ADAM12 VLDLR CASC3 IRF2 AFG2A SEMA3G ARMC5 ANKRD12 RTL5 TTBK1 MAGOHB PPIL1 AFF4 IGFBP4 VGLL4 GPI ABL2 UBXN10 HSD11B1 ZNF124 NDUFB4 TSTD2 ARL8B EPHA3 SLC22A15 ZNF3 TEAD2 WNT8B AAK1 SDK2 CNDP2 PLAG1 FPGT PTGIR KCNE4 STAG1 ELFN2 HNRNPUL1 PDE1B PTPN5 STX10 C7orf57 ZNF70 DNAJC14 ZBTB7B GUCY1B1 PRDM6 CCDC97 ETS1 TMEM80 KATNIP MSI2 PMM1 KLF8 ZNF740 ADAM29 SYNPO2 ASXL3 OTULINL SLC6A11 SLC8A1 ILDR2 RPS24 ABLIM3 SEL1L TULP4 NDUFC2-KCTD14 PIK3C2A ZXDB GREM2 DUSP4 SMIM12 HS3ST3A1 SCLT1 VSTM4 CDC25A TCAF2 DNM3 IL18RAP SYNPO FGF1 ORAI2 FCRL5 ZFP3 EPHB2 ABCA3 SMIM10L1 TMEM120B KCNIP2 BAP1 NRG1 LAT2 DENND1B SMU1 APPL1 GCK CBY1 ATOSB NID1 SYN1 SEC23IP COLEC10 HECTD4 ADGRG7 TRAK1 KATNAL1 IPO5 SLCO2B1 CDC23 HIP1 SNX27 EMB KPNB1 RBM25 SUFU FAM219A ZNF397 RBM33 STK32C FYCO1
